Source: Rummagene, which extracts columns of genes from supplementary tables. Genes are given as human symbols even where the study used another organism, and not in the table's order.

Genes (99): ABCA1, AKAP12, APOBEC3A, APOBEC3B, APOL1, B3GNT7, BIRC3, BPGM, BST2, C1R, C1S, C3, CCL20, CCL4, CCL4L2, CCL5, CD200, CEACAM1, CFB, CMPK2, COL22A1, COXFA4L3, CSF2, CST6, CTSS, CXCL1, CXCL10, CXCL11, CXCL2, CXCL3, CXCL5, CXCL8, ESM1, FA2H, FUT2, GBP1, GBP4, HCAR3, HLA-B, HLA-F, HLA-G, HSD11B1, HSH2D, ICAM1, IFI35, IFI44, IFI44L, IFIT1, IFIT2, IFIT3, IL15, IL1R2, IL23A, IL32, INHBA, IRAK2, IRF1, ISG20, KYNU, LAMP3, MAMDC2, MMP10, MMP19, MMP9, MRGPRX3, MX2, NAV3, NCF2, NDRG4, NLRC5, NRCAM, OAS1, OASL, PARP9, PLA2G4C, PLAAT4, PTGS2, QPCT, RIGI, ROBO4, RSAD2, SAMD9, SAMD9L, SCG5, SFR1, SLC41A2, SOD2, SPOCK1, TAGLN3, TLR2, TLR3, TNFAIP2, TNFAIP3, TNFSF10, TRPV3, USP18, XAF1, ZP4, ZPLD1
Column: jci-135-172595-s008.pdf-0-Gene_Symbol

Genes (100): ADA2, ADH7, AKR1B10, APELA, APOB, BEND6, BMAL2, C12orf56, C1QB, C1QC, C1orf162, C3AR1, C5AR1, CCL13, CCL18, CCL19, CCR2, CD163, CD209, CD48, CDKN3, CEP55, CH25H, CLEC10A, CLEC7A, CMPK2, CXCL10, CXCL8, CXCL9, CYBB, DDX60L, EPSTI1, EVI2A, FCGR3A, FCN1, FPR3, FYB1, GDA, GPR15LG, HERC6, HRNR, IDO1, IFI27, IFI44, IFI44L, IFI6, IFIT1, IFIT3, IFNK, IGFL1, IGSF6, IL7R, INA, ISG15, ITGB2, JAML, KIF14, KRT16, KRT6C, KRT9, LAMP3, LILRB2, LTB, LYZ, MMP1, MRC1, MS4A6A, MS4A7, MSR1, MX1, MX2, OAS1, OAS2, OAS3, OASL, OLR1, PARP14, PARP9, PLA2G2A, PLAC8, PLSCR1, PTPRC, RGS18, RSAD2, SAMD9, SAMD9L, SAMSN1, SELE, SELL, SERPINB3, SERPINE2, SPINK7, SPP1, STAT1, THY1, TIMP1, TNFSF13B, WFDC12, XAF1, XRCC4
Column: jci-135-172595-s008.pdf-0-Gene_Symbol_1

Genes (98): ADAMTS9, AGTR2, AKR1D1, ANGPTL1, AQP3, AQP5, ARG1, BHLHE40, BLOC1S6, BST2, CAPN6, CBLB, CDK16, CEMIP, CHI3L1, CLSTN2, CMIP, CNKSR1, CUTC, CXCL11, DDX60, DEFB103B, DHX58, ECRG4, ELAVL4, EPGN, ERBB4, EREG, FETUB, FIBIN, FICD, FZD10, GBP7, GJB6, GNS, GRIA1, GRIK1, GTPBP4, H2AC25, HK2, IFI44, IFIT1, IFIT1B, IFNK, IGF2, IGFBP4, IL36A, IL36B, INKA2, IRF7, ISG15, KCNMA1, KCTD11, KERA, KLK14, KLK9, KMT2E, KRT6A, LCE3C, LCE3D, LDOC1, MAST4, MCAM, NPL, OAS1, OAS2, OAS3, OASL, PARP14, PHF11, PIK3CB, PLA2G4D, PRG4, PTCHD1, PTPRH, RGS5, RIGI, RNF213, RPL29, RSAD2, RSKR, SDC2, SHISA6, SLC30A4, SLFN12, SLFN13, SPINK7, SPRR3, SSC5D, SV2B, SYCP1, TREX2, TSLP, TUSC3, USP18, ZBP1, ZC3H11A, ZMYM1
Column: jci-135-172595-s008.pdf-0-Gene_Symbol_2

Genes (99): ABCG1, ACE2, ADAM19, AIM2, ANO4, BATF2, BTN2A2, C1orf74, CARD16, CEACAM6, CLTRN, DAB2, DDX60, DDX60L, DEFB103B, DEFB4A, DEPP1, DNAJB5, DPP4, DTX3L, EHD1, EPHX4, ETV7, FAM180A, FMN1, FN1, GBP3, GBP5, GJB4, GLRX, GMPR, HDAC9, HELZ2, HERC5, HERC6, HLA-A, HLA-C, HSD17B2, IFIH1, IFNB1, IL13RA2, IL36G, IL7R, ISG15, ITGA5, L1CAM, LAMA2, LMO2, MELTF, MGLL, MME, MT1G, NFE2L3, NMI, NMNAT2, NOL4L, OAS2, OAS3, PARP14, PGM2L1, PLAUR, PLD5, PLSCR1, PMAIP1, PML, PPBP, PRDM8, PSMB9, PTPRK, RNASE7, SAMHD1, SEMA3C, SERPINB1, SERPINB9, SERPING1, SLC15A3, SLC2A12, SOCS1, SOX9, SPHK1, STAT1, TBX3, TDRD7, TFPI, THEMIS2, TIMP2, TM4SF19, TNF, TNIP1, TRIM21, TUBA1A, TUBB3, VNN1, WFDC2, WFDC3, WNT7B, ZC3HAV1, ZNF365, ZNFX1
Column: jci-135-172595-s008.pdf-0-Gene_Symbol_3

Genes (100): AADAC, ADAMTS12, ADAP2, AIF1, AMDHD1, AOAH, ARHGAP9, ASPM, BCAT1, C2, CCR1, CCR5, CD3D, CD53, CD68, CENPE, CERKL, CFB, CHN1, CLEC4A, COL6A3, COMP, CORIN, COTL1, CR1, CTSC, DCANP1, DHRS9, DLGAP5, DTX3L, FAP, FCER1G, FCGR2A, FOSL1, GABBR1, GBP1, GPR183, GPR65, GREM1, GTSE1, GZMA, GZMB, HAL, HERC5, HMMR, HPSE, IFIH1, IFITM1, IL33, IL36G, IRAG2, IRF8, IRF9, ITGAL, ITGAM, JCHAIN, KCNJ15, KIF20A, KNL1, KYNU, LCE3D, LCE3E, MARCHF1, MKI67, MNDA, MPEG1, MS4A4A, NETO2, NMI, PCLAF, PI3, PIK3AP1, PLEK, PMCH, POLR3G, RAB39A, RAD51AP1, RB1, RRM2, RTP4, SASH3, SERPINA1, SERPINE1, SGO2, SIGLEC1, SLC44A5, SLC7A11, SP110, SPRR1A, SPRR2B, SRPX, ST8SIA4, TCHH, TDO2, TFEC, TLR2, TNC, TPX2, TRAT1, VSIG4
Column: jci-135-172595-s008.pdf-0-Gene_Symbol_4

Genes (98): ALOX12B, ANAPC2, BNIP3L, CCDC186, CCDC32, CCNT2, CD300E, CD300LF, CEP72, CMPK2, CNFN, COL24A1, COQ10B, CXCL9, DDX56, DLST, DSG1, DTX3L, DUOX1, EPHA3, FBXO30, FCGR1A, FMOD, GBP4, GJD2, GLT8D1, GNAO1, GRIA2, GRK6, HAVCR1, HBEGF, HELZ2, HERC6, HIC2, HTR2A, IFI35, INHBA, IRF9, KICS2, KIF22, KLHL5, KLK12, KLK13, LGALS3BP, LINGO2, LYST, MAN1A1, MAP6D1, MAPRE1, MGARP, MMP9, MPP3, MPP4, MTX1, NEO1, NKX6-2, NXPH4, ONECUT2, OR5D16, PAPOLB, PARP9, PARVG, PCDH11X, PCDH11Y, PIANP, PIEZO2, PLAC8, POC1B, PRODH, PTX4, RABEPK, RBM3, RGS4, RO60, RORB, SEC14L1, SERPINA9, SLC38A12, SMAP2, SMARCA1, SP140, SPOCK1, SPON1, SPSB2, SPTBN4, SRGAP3, STAT2, TAC1, THBS4, TIMD4, TRIM10, TRIM5, XAF1, YIPF6, ZBTB24, ZBTB40, ZNF281, ZNF385B
Column: jci-135-172595-s008.pdf-0-Gene_Symbol_5

Genes (7): FLG, IFNB1, KRT10, KRT15, KRT7, SHH, TLR3
Column: jci-135-172595-s011.xlsx-Figure_1-Figure_1E

Paper: PMC11910212
